Paper: PMC7680904
Gene lists read by software from the paper's tables and supplementary files (Rummagene). Names were converted to human gene symbols, whatever the organism studied; row order is not kept.

Column: Table_3.xlsx-Table-S1-DEGs_between_UC-active_samples_and_normal_samples
Caption: twofold change FC >1 and an adjusted P value <0.05 ( Figure S5 and **Table S3**)  Identification of DEGs between UC-active samples and normal samples  Click here for additional data file
Genes (1185): A1CF A2M ABAT ABCA12 ABCB1 ABCC9 ABCD3 ABCG2 ACADM ACADS ACADSB ACAT1 ACKR1 ACKR2 ACKR4 ACOT13 ACOX1 ACP3 ACSF2 ACSL1 ACSL4 ACSM3 ACSS2 ACVR1C ACVR2A ADA2 ADAM19 ADAMTS1 ADAMTS9 ADAMTSL1 ADGRA3 ADGRE2 ADGRE3 ADGRF1 ADGRF5 ADGRG3 ADGRG6 ADGRL2 ADGRL4 ADH1A ADH1C ADH6 ADM AGPAT4 AGT AHCYL2 AIFM3 AIM2 AKAP1 AKAP19 AKR1B1 AKR1B10 AKT3 ALDH1A2 ALDH1L2 ALDOB ALOX5 ALPL AMACR ANGPT2 ANGPTL2 ANGPTL4 ANK3 ANKH ANKRD22 ANKRD40CL ANO5 ANO6 ANPEP ANXA1 ANXA5 ANXA6 APBB1IP APLNR APOBEC3B APOBEC3G APOL1 APPL2 AQP11 AQP7 AQP8 AQP9 AREG ARFGAP3 ARHGAP15 ARHGAP25 ARHGAP29 ARHGAP42 ARHGAP44 ARHGDIB ARHGEF37 ARHGEF6 ARID5A ART3 ASAP1 ASB13 ASPHD2 ASRGL1 ATM ATP23 AZGP1 B3GALT1 B4GALNT2 BACE2 BANK1 BASP1 BCL2A1 BCL6 BDH1 BEST2 BEST4 BGN BHLHE40 BICC1 BIN2 BIRC3 BMAL2 BMP3 BNIP3 BRINP3 BST2 BTG2 BTK BTNL8 C1R C1S C1orf115 C1orf210 C2 C3 C3AR1 C4B C4BPA C4BPB C5AR1 CA1 CA12 CA2 CA4 CA7 CALCRL CALU CAMK2N1 CAPN13 CAPN9 CARD6 CASP1 CASP4 CASP5 CATSPERB CAV1 CAV2 CAVIN1 CAVIN3 CCDC3 CCDC69 CCDC88A CCL11 CCL18 CCL19 CCL2 CCL20 CCL21 CCL24 CCL3 CCL3L3 CCL4 CCL4L2 CCN1 CCN4 CCNJL CCR1 CCR7 CD109 CD177 CD180 CD22 CD27 CD274 CD34 CD37 CD38 CD40 CD44 CD53 CD55 CD69 CD74 CD79A CD80 CD82 CD86 CD93 CDC14A CDC25B CDH11 CDH3 CDH5 CDHR1 CDHR5 CDK14 CDKN2B CEBPB CEMIP CEP128 CEP170 CES2 CES3 CFB CFH CFI CFTR CGAS CHAC1 CHAD CHI3L1 CHI3L2 CHN1 CHN2 CHP2 CHPT1 CHST11 CHST15 CIPC CKB CLCA1 CLCA4 CLCN2 CLDN1 CLDN8 CLEC4E CLEC6A CLIC2 CLMP CLU CLYBL CMBL CNGA1 CNKSR3 CNN2 CNNM2 CNNM4 CNTFR CNTN3 CNTN4 COL12A1 COL15A1 COL1A1 COL1A2 COL3A1 COL4A1 COL4A2 COL5A2 COL6A1 COL6A3 CORO1A CPA3 CPA6 CPT1A CR1 CR2 CREB3L2 CREB3L3 CRIP2 CRISPLD2 CROT CSF2RB CSF3R CSGALNACT1 CSGALNACT2 CTLA4 CTSE CTSH CTSK CWH43 CXCL1 CXCL10 CXCL11 CXCL13 CXCL2 CXCL3 CXCL5 CXCL6 CXCL8 CXCL9 CXCR1 CXCR2 CXCR4 CYBB CYP27A1 CYP2B6 CYP2J2 CYP2S1 CYP3A4 CYP4F12 CYP4F2 CYP4X1 CYP7B1 CYRIA CYSLTR1 CYTH4 CYTIP CYYR1 DAPP1 DCN DDC DDIT4 DDR2 DEFA5 DEFA6 DEFB4B DENND5A DEPDC7 DERL3 DHRS11 DIPK2B DKK1 DMBT1 DNAI4 DNAJB9 DOC2B DOCK11 DOCK2 DOCK8 DPP10 DRAM1 DSE DSG3 DUOX2 DUOXA2 DUSP10 DUSP4 DUSP6 DYSF EBF1 EDN1 EDN3 EDNRA EFNA1 EGR1 EHD3 EIF5A2 ELK3 ELL2 ELMO1 ELOVL5 EMB EMCN EMP3 ENC1 ENDOD1 ENG ENKUR ENPP1 ENPP2 ENPP3 ENTPD1 ENTPD5 EPB41L4B EPHA2 EPHX2 ERBB3 ERG ERRFI1 ETFDH ETS1 EVI2B EXPH5 F2R F2RL2 F3 FABP1 FABP2 FADS1 FADS2 FAHD1 FAIM2 FAM162A FAM20A FAP FBN1 FBXO16 FCER1G FCGR1A FCGR2A FCGR2B FCGR3A FCN3 FCRL5 FDCSP FER1L6 FERMT2 FFAR2 FGF2 FGF7 FGFR2 FGFR3 FHIP1A FKBP10 FKBP11 FLI1 FLT1 FMNL1 FMNL3 FMO4 FMO5 FN1 FNIP2 FOS FOSB FOXP2 FPR1 FPR2 FRMD1 FRRS1 FSIP2 FSTL1 FUT8 FXYD3 FXYD5 FYN FZD5 G0S2 G6PC1 GABRA2 GABRP GALNT12 GBA3 GBP1 GBP2 GBP4 GBP5 GCNT2 GCOM1 GDPD2 GEM GFPT2 GHR GIMAP1-GIMAP5 GIMAP4 GIPC2 GJA1 GLB1L2 GLCCI1 GLIPR1 GLRA2 GLT1D1 GLT8D2 GMFG GMPR GNA11 GNA15 GNB4 GNG11 GPD1L GPR160 GPR183 GPR39 GPR65 GPRC5B GPX7 GPX8 GRAMD1C GRAMD2B GREM1 GRK3 GRK5 GSTA1 GUCA2A GUCA2B GUCY1A1 GUCY1B1 GXYLT2 GZMK HAPLN3 HAVCR1 HBEGF HCAR2 HCAR3 HCLS1 HEG1 HEPACAM2 HGF HHLA2 HIF1A HLA-DMA HLA-DMB HLA-DOB HLA-DPA1 HLA-DPB1 HLA-DQA1 HLA-DQB1 HLA-DRA HLA-DRB1 HLA-DRB3 HLA-DRB5 HMGCS2 HNF1B HNF4A HNF4G HNMT HOOK1 HOXA2 HOXA6 HOXB5 HPGD HPGDS HSD11B2 HSD17B11 HSD17B2 HSD3B2 HSPA13 HTR4 ICAM1 ICAM2 ICOS ID1 IDO1 IER3 IFI16 IFI30 IFI44 IFI44L IFI6 IFIT3 IFITM1 IFITM2 IFITM3 IFNAR2 IFT74 IGFBP5 IGFBP7 IGK IGSF6 IGSF9 IHH IKBIP IKZF1 IKZF3 IL10RA IL13RA2 IL18RAP IL1A IL1B IL1R1 IL1RAP IL1RN IL24 IL2RA IL33 IL6 IL7R INHBA INPP5D INPP5J INSC IQGAP2 IRAK3 IRF4 ISX ITGA2 ITGA5 ITGAL ITGAX ITGB2 ITGB3 IYD JAK2 JAK3 JAM2 JUNB KCNA3 KCND3 KCNJ15 KCNK5 KDELR3 KDR KIRREL1 KLF7 KLHL5 KLHL6 KLK1 KLK10 KLK6 KMO KRCC1 KRT12 KRT6A KRT6B KRT7 KYNU LAMA4 LAMC1 LAMP3 LAPTM5 LAX1 LCN2 LCP1 LCP2 LDB2 LDHD LEAP2 LEF1 LGALS1 LGALS2 LHFPL6 LILRA1 LILRA3 LILRA5 LILRB1 LILRB2 LILRB3 LILRB4 LIPC LIPG LOX LOXL2 LPCAT1 LPCAT3 LPGAT1 LPIN1 LRP8 LRRC19 LRRC31 LRRC66 LRRC75A LRRK2 LRRN2 LUM LY6E LY96 LYN LYZ MAB21L3 MAGI1 MAOA MAPRE3 MAST2 MATN2 MB MCAM MCOLN2 MCTP1 MCUB ME1 MEDAG MEP1A MEP1B MFGE8 MGAM MGAT4A MGP MIER3 MLKL MME MMP1 MMP10 MMP12 MMP14 MMP19 MMP2 MMP3 MMP7 MMP9 MMRN1 MNDA MOGAT2 MPP7 MS4A1 MS4A10 MS4A12 MS4A8 MSC MSN MT1A MT1E MT1F MT1G MT1H MT1M MT1X MTM1 MTMR11 MUC1 MUC5B MX2 MXRA5 MYEOV MYO1A MYO1D MYO1F MZB1 NAAA NAALADL1 NAALADL2 NAMPT NAPEPLD NAT2 NCF2 NCF4 NCKAP1L NCOA7 NDRG2 NEDD4L NFKBIZ NHEJ1 NHERF1 NHERF4 NHSL1 NIBAN1 NID1 NIPAL1 NIPSNAP3A NMT2 NMUR2 NNMT NOS2 NPSR1 NPY1R NPY4R NR1H4 NR1I2 NR4A1 NR4A2 NR4A3 NRG1 NRG4 NTRK2 NUCB2 NUDT7 NXPE1 NXPE2 NXPE3 NXPE4 OAS2 OCLN OLFM4 OLFML2B ORAI2 OSBPL3 OSM OSMR OTOP2 P2RX4 P2RX5 P2RY1 P2RY10 P2RY13 P2RY8 PACS1 PADI2 PAG1 PALM2AKAP2 PALMD PAPPA PAQR5 PARP14 PARP15 PARP8 PARP9 PBLD PCCA PCDH17 PCDH20 PCK1 PCOLCE PCSK1 PCSK5 PDCD1LG2 PDCD4 PDE3A PDE4B PDE6A PDE8A PDGFRA PDGFRB PDIA4 PDK2 PDK4 PDPN PDZK1 PDZK1IP1 PEA15 PECAM1 PECR PFKFB3 PGAP3 PHLDA1 PHLPP2 PHYH PI15 PI3 PIGZ PIK3R3 PIM2 PIP4P2 PITPNC1 PKDCC PKIB PLA1A PLA2G12B PLA2G2A PLA2G7 PLA2R1 PLAAT2 PLAU PLCD1 PLCD3 PLCE1 PLCG2 PLEK PLEKHG6 PLEKHS1 PLK2 PLK3 PLPP1 PLS3 PLVAP PLXNC1 PLXND1 PMP22 PODXL PON3 POSTN POU2AF1 PPARG PPARGC1A PPP2R3A PRDM1 PRDX6 PREX1 PRKCB PRKG2 PRLR PROK2 PRPS1 PRR15 PRR5L PRRX1 PRXL2C PSAT1 PSD3 PSMB9 PTAFR PTCH2 PTGDR PTGR1 PTGS2 PTP4A3 PTPN13 PTPRC PTPRM PTPRR PXDC1 PXDN PXMP2 QKI RAB31 RAB8B RAC2 RAPGEFL1 RASGRF2 RASGRP1 RASGRP3 RASSF2 RASSF5 RAVER2 RBKS RBMS1 RBPMS REG1A REG1B REG3A REG4 REP15 RETNLB RETSAT RFTN1 RGCC RGS1 RGS2 RGS5 RHOH RHOJ RHOU RIPK2 RIPOR2 RMDN2 RMND5A RND1 RNF125 RNF128 RNF152 RNF157 RNF213 ROBO1 RPS6KA2 RPS6KA6 RPSA2 RRM2 RTEL1 RUNDC3B S100A11 S100A12 S100A8 S100A9 S100P S1PR1 SAA1 SAA2 SAA2-SAA4 SACS SAMD13 SAMD9L SAMSN1 SATB2 SCD SCIMP SCIN SCN9A SCNN1B SCUBE2 SDR16C5 SEC14L1 SEC24D SELE SELENBP1 SELL SELP SELPLG SEMA4D SEMA5A SEMA6A SEMA7A SERF1B SERPINA1 SERPINA3 SERPINB3 SERPINB4 SERPINB5 SERPINB7 SERPINB9 SERPINE1 SERPINE2 SERPINF1 SERPING1 SETD9 SGIP1 SGK2 SH3BGRL2 SH3PXD2B SIK1 SLA SLAMF1 SLAMF6 SLAMF7 SLAMF8 SLC10A5 SLC11A1 SLC13A2 SLC16A1 SLC16A14 SLC16A4 SLC16A9 SLC17A4 SLC19A3 SLC1A1 SLC20A2 SLC22A23 SLC22A5 SLC23A1 SLC23A3 SLC25A20 SLC25A23 SLC25A34 SLC26A2 SLC26A3 SLC26A4 SLC28A3 SLC2A14 SLC2A3 SLC30A10 SLC35G1 SLC36A1 SLC37A2 SLC38A4 SLC38A5 SLC39A5 SLC3A1 SLC41A1 SLC43A3 SLC4A10 SLC4A4 SLC51A SLC51B SLC5A1 SLC6A14 SLC6A19 SLC6A20 SLC6A6 SLC7A11 SLC7A5 SLC9A2 SLC9A3 SLC9A7 SLCO1B3 SLCO4A1 SLCO4C1 SLFN11 SLFN5 SMOX SMPDL3A SNX10 SNX30 SOCS1 SOCS3 SOD2 SP110 SP140 SPARC SPARCL1 SPCS3 SPINK4 SPMIP4 SPNS2 SPON2 SPP1 SRD5A3 SRGAP2C SRGN SRI SRPX2 ST3GAL1 ST3GAL2 ST8SIA4 STAP1 STAP2 STAT1 STBD1 STC1 STEAP4 STOM STRADB STRIP2 STS STX11 STX19 STXBP1 SUCLG2 SUGCT SULF1 SULT1A1 SULT1A2 SYT11 SYTL2 TAGAP TAP1 TAP2 TASL TAT TBXAS1 TCEA3 TCF4 TCIM TCL1A TCN1 TDO2 TDP2 TEK TENT5C TESK2 TFF1 TFPI TFPI2 TGFB1 TGFBI TGM2 THBD THBS2 THEMIS2 THRB THY1 TIMP1 TIMP3 TINAG TLCD4 TLR10 TLR4 TLR6 TM4SF1 TM4SF18 TM4SF20 TM6SF2 TMED6 TMEM131L TMEM144 TMEM154 TMEM156 TMEM163 TMEM170A TMEM171 TMEM220 TMEM236 TMEM37 TMEM38B TMEM45A TMEM63C TMEM71 TMEM72 TMEM92 TMIGD1 TMT1A TMT1B TMTC1 TNC TNFAIP2 TNFAIP6 TNFRSF11B TNFRSF17 TNFRSF9 TNFSF13B TNFSF8 TNIP3 TNS4 TPK1 TRABD2A TREM1 TRHDE TRIB2 TRIM22 TRIM29 TRIM36 TRIM40 TRPA1 TRPM6 TRPS1 TSC22D3 TSHZ2 TSPAN11 TSPAN6 TSPAN7 TTPA TTYH3 TUBAL3 UBD UGDH UGP2 UGT1A1 UGT2A3 UNC13D UNC5CL USP2 USP30 VCAM1 VCAN VIL1 VIM VIPR1 VLDLR VNN1 VNN2 VSIG1 VSIG10 VWF WARS1 WDFY4 WIPF1 WNT5A WSCD1 XAF1 XBP1 XK XPNPEP2 ZBP1 ZC3H12A ZDHHC23 ZDHHC3 ZFP3 ZG16 ZNF385D ZNF429 ZNF532 ZNF57 ZNF704 ZNF91
